Paper: PMC9737776
Gene lists read by software from the paper's tables and supplementary files (Rummagene). Names were converted to human gene symbols, whatever the organism studied; row order is not kept.

Column: ijerph-19-15701.nxml--ID_1
Caption: After the screening process, a total of 18 articles were selected for review (**Table 1**)  References of Articles Selected for Literature ReviewS10S11S12S13S14S15S16S17S18
Genes (5): RPS13, RPS15, RPS16, RPS17, RPS18
